Gene lists read by software from the paper's tables and supplementary files (Rummagene). Names were converted to human gene symbols, whatever the organism studied; row order is not kept.

Genes (9): CARD9 CARD11 TRAF3IP2 BST1 GRAMD4 CYB561A3 ESRRG CLPP CMPK2
Column: pnas.2406343121.sapp.pdf-6-Gene_name

Genes (8): IKZF1 OAS2 NOD1 LRP1 IL16 IKZF2 LAYN IL17RE
Column: pnas.2406343121.sapp.pdf-7-HLA-B

Genes (9): ADAM18 CATSPERB SELL IGLL1 ZAP70 RNASE7 ZBTB17 PTPRS SYK
Column: pnas.2406343121.sapp.pdf-8-Unnamed_0

Genes (9): TDRD5 TRPV6 TBC1D21 IFT25 SYCP2L TET3 PRSS58 SSMEM1 ESR1
Column: pnas.2406343121.sapp.pdf-9-CTCFL

Genes (13): CYFIP2 EMC4 FMN1 ERO1A BLMH GIT1 ABHD15 CNTN3 CUX1 CORO6 CTNNA2 HPCAL1 JAZF1
Column: pnas.2406343121.sapp.pdf-10-Gene_name

Genes (13): RUNX1 ANTXR1 MTHFS RXRG DCLK1 PRMT2 PTPRZ1 RASA2 NRXN1 PPFIA2 MFHAS1 GLI3 NTRK3
Column: pnas.2406343121.sapp.pdf-11-OR52B4

Genes (11): LMX1A BANF1 METTL21A ADCY3 EPS15 BANP USP28 WDFY1 GMPS FMN1 CENPO
Column: pnas.2406343121.sapp.pdf-12-SFXN2

Genes (12): ABHD17C BCL2A1 RXRG SART1 SEMA4D GLI3 ANK1 AKR7A2 SLC24A2 SPTLC1 UBE3D ROBO2
Column: pnas.2406343121.sapp.pdf-13-PTPRZ1

Genes (13): AGR2 RNPC3 PPP3R1 SCG2 PDLIM1 CNTN4 ARID1B USP28 PITPNB SORBS1 ARHGAP5 AIMP1 COL18A1
Column: pnas.2406343121.sapp.pdf-14-KIAA0319

Genes (11): IGF2R PEX13 FOXI2 SLC1A3 REL RNF157 KIRREL3 SLC19A1 DOP1B HUNK E2F7
Column: pnas.2406343121.sapp.pdf-15-DEPTOR

Genes (13): KHDRBS3 ANO1 NPAS3 AGR2 OPN5 ABHD6 PRSS16 CPNE4 WDFY4 ARHGAP5 THSD7B TFAM DNAI2
Column: pnas.2406343121.sapp.pdf-16-ADGRA3

Genes (14): CLSTN2 EQTN TSPAN13 EXOC7 GZMH SLC9C2 TEK CNTNAP5 IGF2R SH3RF2 ZACN HUNK SYBU E2F7
Column: pnas.2406343121.sapp.pdf-17-CBR3

Genes (10): NIBAN1 PRSS16 TLE1 KHDRBS3 CPNE4 TRIM27 THSD7B SCAMP4 NPAS3 SLC6A13
Column: pnas.2406343121.sapp.pdf-18-CD200

Paper: PMC11388402
